Gene lists read by software from the paper's tables and supplementary files (Rummagene). Names were converted to human gene symbols, whatever the organism studied; row order is not kept.

Genes (14): GZMB IFNA1 IL10 IL15 IL18 IL1B IL4 IL6 MMP3 SOCS2 SOCS3 SOCS5 TIMP1 TNF
Column: MI2009-580450.nxml--Gene

Genes (7): IFNA1 IL15 IL18 IL1B IL4 IL6 TNF
Column: MI2009-580450.nxml--Unnamed_0

Paper: PMC2719754
